Paper: PMC6255829
Gene lists read by software from the paper's tables and supplementary files (Rummagene). Names were converted to human gene symbols, whatever the organism studied; row order is not kept.

Column: fimmu-09-02664.nxml--Unnamed_0
Caption: pathway (Tables 2–4). CP activity correlated significantly with C2 levels (Table 2, r = 0.**5**)  Correlations between terminal pathway components, functional pathway activity and ageAPCPMBL-LPC5C6C7C8C9
Genes (5): C5 C6 C7 C9 CP
